Paper: PMC8461520
Gene lists read by software from the paper's tables and supplementary files (Rummagene). Names were converted to human gene symbols, whatever the organism studied; row order is not kept.

Column: etm-22-05-10717.nxml--A_Chondrogenic_markers
Caption: assessed. qPCR was performed with mRNA-specific primers previously designed with Oligo 7 software v7.6 (**Table I**)  PCR primers designed for mesenchymal, chondrogenic and osteogenic markersGeneSOX9ACANCOMPCOL2A1B, Osteogenic markersRUNX2ALPLMMP13COL10A1COL1A2SPP1C, Mesenchymal markerTHY1D, Endogenous geneGAPDH
Genes (12): COL2A1, THY1, RUNX2, ALPL, GAPDH, MMP13, ACAN, COMP, SOX9, COL1A2, COL10A1, SPP1
